Paper: PMC6699885
Gene lists read by software from the paper's tables and supplementary files (Rummagene). Names were converted to human gene symbols, whatever the organism studied; row order is not kept.

Column: v1.xml-Table_3-Gene_name
Genes (12): BIN1, CELF1, DDB2, EED, ERCC3, IWS1, MADD, MTCH2, NR1H3, PICALM, PSMC3, SPI1
